Paper: PMC12025617
Source: Rummagene, which extracts columns of genes from supplementary tables. Genes are given as human symbols even where the study used another organism, and not in the table's order.

Column: cells-14-00604.nxml-Table_2-Cell_Marker
Genes (6): CCR10 CCR6 CCR4 CCR3 MAP3K14 SELPLG
